Gene lists read by software from the paper's tables and supplementary files (Rummagene). Names were converted to human gene symbols, whatever the organism studied; row order is not kept.

Genes (15): CCL14, CCL20, CCL4L1, CCL5, CD40, DNAAF1, HES4, IFNB1, IL1RN, IL6, LTA, MMP10, SERPINE2, TNF, TRAF1
Column: supp_070243.118_Supplemental_Table_S1.docx-0-Name; supp_070243.118_Supplemental_Table_S1.docx-1-Name
Caption: Supplemental Material

Genes (45): ADORA2B, CCL2, CCL7, CCR7, CD40, CLCF1, CNKSR3, CRIP1, CSF3, CTSC, EDN1, EPHA4, EXT1, GLA, GPR132, HAVCR2, HEY1, ID3, IFNB1, IFNLR1, IL12A, IL1RN, KCNJ2, LFNG, LILRA5, LILRB2, MMP1, NCOA7, NEU4, PDCD1, PGBD5, PRAG1, RAB11FIP1, RAB3IP, RGS1, RGS2, RND3, SBSN, SERTAD2, SLAMF1, SPRR2A, SPRR2D, SPRR2F, TMEM217, TNFSF9
Column: supp_070243.118_Supplemental_Table_S1.docx-2-Name
Caption: Supplemental Material

Paper: PMC6573781
